Source: Rummagene, which extracts columns of genes from supplementary tables. Genes are given as human symbols even where the study used another organism, and not in the table's order.

Genes (6): P3H1 KMT2D COL1A1 KCNQ1 KCNH2 SCN5A
Column: main.nxml-Table_2-Gene; mmc4.xlsx-HGMD_stability_analysis-gene

Paper: PMC11532954
